Gene lists read by software from the paper's tables and supplementary files (Rummagene). Names were converted to human gene symbols, whatever the organism studied; row order is not kept.

Genes (42): SFRP1, PLEK2, CRYAB, SOX1, BMPER, NTN3, NR2F2, FZD3, FGFR3, SLC1A3, SCUBE2, IGFBP4, HS3ST6, DBX2, IRX1, HES5, GLI1, WNT4, ERBB3, CHL1, FKBP11, ENPP2, CDH6, FAM181A, CKB, OLIG2, MYLK, FXYD2, OLFM1, OPTC, BOC, NCALD, DHRS3, SOX21, CSPG5, SOX2, APOH, ACKR3, PAX6, MRAS, LMO1, ACE2
Column: develop-152-204591-s1.pdf-0-MOXD1

Genes (10): SOX2, TBXT, NEFM, CMTM8, ADAMTS18, CNTN2, MLLT3, MSGN1, F2RL1, PAX6
Column: develop-152-204591-s1.pdf-2-Unnamed_5

Genes (5): F2RL1, SOX21, CMTM8, SOX2, MLLT3
Column: develop-152-204591-s1.pdf-2-Unnamed_6

Genes (12): FGFR1, MLLT3, KRAS, MSX1, EMX2, CMTM8, FGFR2, GREB1, DUSP6, FGFR3, MNX1, FABP5
Column: develop-152-204591-s1.pdf-4-CLDN1

Genes (23): RARA, OLIG2, FABP5, TBXT, RARB, EMX2, YAP1, FGFR2, NRIP1, MNX1, MLLT3, FGFR1, DUSP6, GREB1, PAX7, RARG, CMTM8, KRAS, MSX2, MSX1, SPRY2, FGFR3, CLDN1
Column: develop-152-204591-s1.pdf-4-MSX2

Genes (21): FGFR3, MSX2, RARB, SPRY2, FABP5, GREB1, MLLT3, CLDN1, FGFR2, RARG, EMX2, OLIG2, FGFR1, CMTM8, NRIP1, PAX7, TBXT, RARA, MNX1, YAP1, KRAS
Column: develop-152-204591-s1.pdf-4-DUSP6

Genes (6): FGFR2, FGFR1, KRAS, FGFR3, GREB1, MAPK3
Column: develop-152-204591-s1.pdf-10-FABP5

Genes (6): MSX2, NRIP1, MSX1, PAX7, OLIG2, MLLT3
Column: develop-152-204591-s1.pdf-11-MLLT3

Genes (6): SPRY2, SOX2, PAX7, RARG, RARB, RARA
Column: develop-152-204591-s1.pdf-12-PAX7

Paper: PMC11883246
